Paper: PMC8709374
Gene lists read by software from the paper's tables and supplementary files (Rummagene). Names were converted to human gene symbols, whatever the organism studied; row order is not kept.

Column: membranes-11-00933.nxml--Gene_Symbol
Caption: identified TUB, ACTB, and YWHAZ as stable putative internal control genes (Figure 2C and **Table 3**)  Repeated pairwise correlation analysis among eight putative internal control genes in milk sEVs and with the BestKeeper indexTUBp-valueDCAF11YWHAZETFDHSTATHEGFLAMDGKZBestKeeper vs. r
Genes (8): ACTB, DCAF11, DGKZ, EGFLAM, ETFDH, STATH, TUB, YWHAZ

Column: membranes-11-00933.nxml--Pearson_Correlation_Coefficient_r
Genes (7): DCAF11, DGKZ, EGFLAM, ETFDH, STATH, TUB, YWHAZ
